Paper: PMC10692700
Gene lists read by software from the paper's tables and supplementary files (Rummagene). Names were converted to human gene symbols, whatever the organism studied; row order is not kept.

Column: bgad057_suppl_supplementary_tables.docx-1-Primary_antibody
Caption: specific primer sequences and the accession numbers of the target mRNAs are shown in **Supplementary Table 1**  Click here for additional data file
Genes (11): CCN6, CCN5, CCN4, VIM, CCN2, MMP9, BMP2, CCN3, PCNA, MMP3, CCN1
